Paper: PMC12797253
Source: Rummagene, which extracts columns of genes from supplementary tables. Genes are given as human symbols even where the study used another organism, and not in the table's order.

Column: EVA-19-e70195-s001.xlsx-Table_S6-Unnamed_10
Genes (127): VWA8, FNTB, NBEA, PPP4R3B, SNRNP200, MED7, VWA3B, PITX2, SLC25A1, WDR86, MECR, RNF139, RNASEH2A, EIF2S1, FOXK2, EMC4, TTC28, ANKEF1, LZTS2, RAB33B, C2orf42, DTWD2, DNAH5, DHX16, TTL, RBM22, DNAH9, DNAH10, DNAH12, ANKS6, FAM220A, CTNNB1, DHX15, DRC5, ADCY9, BECN1, TIGD6, RPL10A, TENT5A, SOCS6, AGXT2, KLHL20, PEX13, RSPH4A, ADK, PDZRN4, TEKT4, DMXL1, PLS3, KCND3, RHBDF2, WARS1, FICD, ZW10, CYP7B1, DET1, GTF2E1, ZFP36L2, PARD6B, IFT38, IVD, TRANK1, SMU1, NEUROD2, NMD3, PI4KA, DNAH1, ARMH3, STRAP, SPRED2, INSM2, DNAH6, A1CF, IST1, BRPF1, NEK8, RC3H2, PRPF8, MEX3C, FOXC2, RASL10B, POGK, LRIG3, KLHL40, COQ2, KDM4A, PRP4K, KCNA2, SOX4, KEAP1, RBM15B, SLC61A1, EHD4, RASGEF1C, KIF2B, FARSA, RFX2, TRIM71, AKAP17A, NOVA1, DICER1, KLHL31, OXSM, CCNB2, DCUN1D3, YTHDF2, TTLL2, WDR47, PRLHR, SLC35B2, KDM3B, TOP2B, GCM2, SLC45A3, KY, MYCBP2, FBXO45, HECA, TFIP11, MAPK10, KARS1, MTHFR, CFAP57, WIPI2, CIAO1, DYNC2H1, FZD9
